Source: Rummagene, which extracts columns of genes from supplementary tables. Genes are given as human symbols even where the study used another organism, and not in the table's order.

Genes (7): SAR1A, RAB11B, DIAPH1, TUBGCP5, LBP, VASP, DOK3
Column: WJGO-16-2971.nxml-Table_2-Biomarkers

Paper: PMC11271786
